Gene lists read by software from the paper's tables and supplementary files (Rummagene). Names were converted to human gene symbols, whatever the organism studied; row order is not kept.

Genes (27): INSL3, XPNPEP2, UBR2, MCM9, BMP8B, STAG3, SYCP1, PRDM1, EIF4ENIF1, CPEB1, ATM, NBN, SMC1B, FANCL, NOBOX, COL4A6, GATA4, BMP15, BMPR2, DAZL, HARS2, POU5F1, FSHR, HELQ, ERCC2, HK3, GDF9
Column: pone.0240795.s001.docx-0-Gene
Caption: used as evidence to support a deleterious effect on the gene or gene product (**S1 Table**)  Analysis of identified variants in silico prediction tools.(DOCX)  Click here for additional data file

Paper: PMC7584253
